Paper: PMC6969424
Source: Rummagene, which extracts columns of genes from supplementary tables. Genes are given as human symbols even where the study used another organism, and not in the table's order.

Column: 12864_2020_6482_MOESM6_ESM.xlsx-Sheet1-Gene_name
Caption: fatty acids or fatty acid groups. A total of nine fatty acid composition traits (C1**6**)  Additional file 6. Correlations of fatty acid composition traits and DEGs
Genes (1582): AADAC AASS ABCD2 ABCG1 ABCG2 ABCG8 ABHD10 ABHD2 ABHD6 ABTB2 ACADL ACADM ACAT2 ACE ACKR5 ACOD1 ACOT11 ACOT8 ACOX2 ACSBG2 ACSL1 ACSL6 ACTA1 ACTC1 ACTR3B ACVR1C ACVRL1 ADAM22 ADAM23 ADAMTS10 ADAMTS15 ADAMTS19 ADAMTS2 ADAMTS20 ADAMTS5 ADAMTS8 ADAMTS9 ADAMTSL1 ADARB2 ADCY2 ADCY7 ADCYAP1R1 ADD2 ADD3 ADGRB3 ADGRD1 ADGRD2 ADGRF5 ADGRG1 ADGRG2 ADGRG3 ADGRL4 ADGRV1 ADI1 ADIPOQ ADORA1 ADRA1D AFAP1L1 AGL AGMAT AGPAT1 AGTPBP1 AGTR1 AGTR2 AHCYL2 AHSG AK3 AKAP5 AKNAD1 ALDH18A1 ALDH1A3 ALDH2 ALDOC ALG6 ALOX5 ALS2CL AMBP AMER3 AMH AMIGO2 AMPD3 ANGPT1 ANGPTL5 ANHX ANKDD1A ANKFN1 ANKLE1 ANKRD34B ANKRD6 ANKRD9 ANKS1B ANLN ANO6 ANOS1 ANPEP ANXA1 ANXA13 ANXA2 AOX1 APBB1IP APBB2 APC2 APELA APOBEC2 APOD APOLD1 AQP3 AQP4 AQP9 ARAP2 ARAP3 ARC AREG ARFGEF3 ARHGAP10 ARHGAP19 ARHGAP20 ARHGAP27 ARHGAP29 ARHGAP36 ARHGAP44 ARHGAP45 ARHGAP8 ARHGEF16 ARHGEF26 ARHGEF28 ARHGEF9 ARL4C ARMC2 ARPP21 ARSJ ART4 ARVCF ASAH2 ASB11 ASB12 ASB15 ASPG ASPH ASPHD2 ASPM ASPNAT ASS1 ATP10B ATP2A2 ATP5F1A ATP5F1C ATP5MC1 ATP5MC3 ATP5PB ATP5PD ATP5PF ATP8A1 ATP8B3 ATRNL1 ATXN3 AXDND1 AZIN2 B2M B3GALT2 B3GNT2 BAG3 BAIAP2 BARX2 BCAR1 BCAS1 BCAT1 BCHE BCKDHB BCL2 BCO2 BCR BDNF BEGAIN BEND6 BGLAP BICC1 BICD1 BLVRA BMAL2 BMP3 BMP5 BMP7 BMPR1B BNC2 BPGM BRICD5 BRINP2 BRINP3 BRSK2 BSG BTLA BTRC C1QB C1QTNF1 C1QTNF12 C1QTNF3 C1QTNF4 C1QTNF7 C1R C1S C2CD2 C3 C7 C8G CA12 CABLES2 CACHD1 CACNA1H CACNA2D4 CACNG1 CADM2 CADM3 CADPS2 CALCR CAMK1G CAMK2G CAMK4 CAPG CAPN2 CAPN3 CAPN7 CARD10 CARD11 CARD9 CASKIN2 CASR CAV2 CBX7 CCDC134 CCDC148 CCDC158 CCDC60 CCDC85A CCDC88C CCN4 CCND3 CCNG1 CD109 CD2 CD274 CD34 CD36 CD44 CD80 CD83 CD9 CDC20 CDC45 CDCA3 CDCA7 CDCA8 CDCP1 CDH10 CDH12 CDH5 CDH7 CDHR1 CDHR3 CDK1 CDK2AP1 CDK5RAP1 CDKL5 CEBPA CELSR1 CEP57L1 CEP85 CFAP43 CFAP47 CFTR CHGB CHODL CHRD CHRDL1 CHRM2 CHRM3 CHST11 CHST8 CHST9 CIDEC CIP2A CIT CKAP2 CKMT2 CLDN1 CLDN10 CLDN19 CLDN5 CLEC19A CLEC3B CLIC6 CLIP2 CLMN CLMP CLSTN2 CLVS2 CMKLR2 CMTM7 CMTM8 CMYA5 CNGA2 CNMD CNPPD1 CNTFR CNTN2 CNTNAP2 COCH COL11A1 COL19A1 COL1A2 COL20A1 COL24A1 COL3A1 COL4A1 COL4A2 COL4A5 COL4A6 COL5A1 COL6A1 COL6A2 COL6A3 COL6A6 COL8A1 COLEC10 COMP COQ3 COQ4 COXFA4L2 CPA6 CPE CPNE8 CPT1B CPTP CPZ CR1 CRABP1 CRACR2B CRAT CRB1 CREG2 CRTAC1 CRYGS CS CSF1 CSF1R CSMD2 CSMD3 CSRP3 CTDSPL CTNNAL1 CTNNBIP1 CTNND1 CTNND2 CTSH CTSK CTSS CXCL14 CYCS CYFIP2 CYSLTR2 CYTH4 CYTIP CYTL1 CYYR1 DACH1 DACH2 DAPP1 DCBLD1 DCHS1 DCLK3 DCN DCSTAMP DCTD DCX DDAH1 DDB2 DDX60 DENND2D DEPDC1B DEPDC7 DERL3 DGAT2 DGKI DHRS3 DHRS7 DIO3 DLD DLG2 DLGAP2 DLL4 DMGDH DNAH1 DNAI1 DNAI4 DNAJA4 DNAJC28 DNAJC6 DNASE1L3 DND1 DNM3 DOC2B DOCK10 DOCK3 DPP6 DPP7 DPYD DRC11 DRP2 DSCAM DSPP DTWD2 DUSP1 DUSP10 DUSP22 DUSP29 DUSP5 DUSP6 DYNAP DYRK3 ECE2 EDA2R EDN2 EEPD1 EFCAB5 EFCAB7 EFHC1 EFNB1 EFR3B EGFL7 EGR1 EGR3 EHD4 ELFN1 ELK3 ELMOD1 ELOVL1 ELOVL2 ELOVL6 EMCN EML6 EMP1 EMP2 ENAH ENDOU ENG ENKD1 ENO2 ENTPD1 ENTREP1 EOGT EPAS1 EPB41L3 EPB41L4A EPB41L4B EPHA2 EPHA3 EPHA5 EPHA6 EPHX2 EPHX4 EPPK1 EPYC ERC2 ERCC6L ERG ERICH3 ERICH6 ESAM ESPL1 ESRRG ETFDH ETNPPL ETS1 ETV1 ETV4 EVA1A EVPL EXO1 EXOC3L1 EYA1 EZR F13A1 F2R F3 F5 FA2H FABP7 FADS6 FAIM2 FAM124B FAM13A FAM149A FAM151B FAM174B FAM180A FAM180B FAM184B FAM53A FAM81B FANCD2 FANCF FANCL FAR2 FASLG FAT2 FAT4 FBLN2 FBLN5 FBN1 FBN2 FBN3 FBP2 FBXO2 FBXO30 FDPS FEV FGA FGB FGD5 FGD6 FGF12 FGF14 FGF18 FGF2 FGG FGL1 FH FKBP10 FKBP5 FLI1 FLT1 FLVCR1 FMN2 FMNL1 FMOD FN1 FNDC1 FNDC4 FOS FOSL2 FOXO3 FOXP2 FRAS1 FRMD3 FRMPD1 FSCN1 FST FSTL1 FSTL3 FSTL5 FUT9 GABARAPL1 GABRB3 GABRG2 GABRR1 GADL1 GALNT10 GALNT12 GALNT14 GALNT15 GALNT16 GALNT17 GALNTL6 GALR1 GAN GARRE1 GAS2 GASK1A GATA3 GATM GBGT1 GCM1 GCM2 GDA GDNF GDPD1 GDPD4 GFI1 GFPT2 GFRA1 GGT5 GHR GINM1 GIP GJC1 GJC2 GLDC GLDN GLI1 GLIS1 GLIS3 GLO1 GLP1R GLUD1 GNPAT GOLT1A GOT1 GOT2 GPAM GPC6 GPCPD1 GPI GPLD1 GPR157 GPR20 GPR37L1 GPR39 GPR65 GPSM1 GPT2 GRAMD1B GRB10 GREM2 GRID2IP GRIK1 GRIK2 GRIN1 GRIN2A GRIN3A GRIP1 GRM4 GRM7 GSDMA GSDME GSN GTF2IRD1 GUCY2F GXYLT2 GZMM HACD4 HADHB HAVCR2 HBEGF HCK HCN1 HECW1 HELZ2 HGF HHEX HHIPL1 HIC1 HINT1 HINT3 HLF HMGA2 HMGB3 HMOX1 HOMER1 HOMER2 HOMER3 HOXB8 HPCAL4 HPGD HPGDS HPSE HRH2 HRH3 HS3ST2 HS3ST4 HS3ST5 HSPA2 HSPA8 HSPB2 HSPB3 HSPB7 HSPH1 HTR5A HTR7 HTRA3 HVCN1 HYAL1 IFIH1 IGDCC3 IGDCC4 IGF1 IGF2BP1 IGF2BP2 IGF2BP3 IGFN1 IGSF10 IGSF11 IGSF9B IL12B IL13RA1 IL17RD IL1RAP IL21R IL2RG IL4I1 IL7R IMPG2 INF2 INHBA IP6K3 IQGAP3 IQSEC3 IRF1 IRF4 IRF5 IRS2 ISM1 ITGA1 ITGA2B ITGA9 ITGB2 ITGB4 ITGB6 ITGBL1 ITIH4 ITM2C ITPKA IVD JAKMIP1 JAM2 JCAD JCHAIN JMJD7 KAZALD1 KBTBD11 KBTBD13 KCNA3 KCNA4 KCNAB1 KCNB2 KCNC2 KCNE4 KCNG2 KCNH6 KCNH7 KCNJ10 KCNJ15 KCNJ2 KCNJ6 KCNK17 KCNK5 KCNMA1 KCNQ1 KCNQ2 KCNQ5 KCNT2 KCTD16 KDR KHDRBS3 KIAA0408 KIAA1210 KIAA1958 KIF15 KIF17 KIF1A KIF20A KIF21B KIF23 KIF26A KIF26B KIF4A KIF6 KIFC3 KIRREL3 KIT KITLG KLF10 KLF2 KLHDC7A KLHDC8A KLHL29 KLHL33 KLHL40 KLHL6 KMT5A KNL1 KREMEN1 KRT23 KY KYAT1 LAMC3 LAP3 LARGE1 LCAT LCP1 LDB2 LEPR LGALS1 LGALS2 LGSN LHCGR LHFPL3 LHFPL5 LHX6 LIMS2 LIN7A LIPG LLGL2 LMCD1 LMO2 LMOD2 LMTK1 LOX LOXL2 LPAR1 LPIN1 LRATD1 LRATD2 LRP1 LRP1B LRP2BP LRP3 LRP8 LRRC17 LRRC38 LRRC49 LRRC55 LRRC56 LRRC74B LRRC75A LRRC75B LRRC8C LRRK1 LSM10 LTBP1 LTBP2 LTK LURAP1L LUZP2 LVRN LYN LZTFL1 MAD2L1 MAEL MAGI3 MAK MANBA MAP10 MAP2 MAPK8IP2 MAPKBP1 MARCKSL1 MARVELD1 MAT1A MATCAP1 MATN4 MB MBOAT1 MBOAT2 MBP MC5R MCF2 MCM10 MCM3 MCM5 MCUB MDH1 MDH2 MDK ME3 MECOM MECR MEGF10 MEGF11 MEGF6 MEI1 MELK MEOX1 METRNL METTL21C METTL24 METTL4 MEX3B MFAP3L MFAP5 MFNG MGARP MGAT5B MGLL MGP MIEF2 MIPOL1 MISP MKNK1 MKX MME MMEL1 MMP27 MMRN1 MMRN2 MOB3A MOCOS MORN3 MOS MOXD1 MPC2 MPEG1 MPP7 MRAP MREG MRM2 MRPL33 MRPL34 MRPL53 MRPL54 MSANTD1 MSX2 MTCL3 MTMR12 MTMR7 MTO1 MTURN MUSK MUSTN1 MXRA5 MYBPC1 MYBPC3 MYC MYF5 MYH7B MYH9 MYL10 MYLK4 MYO1A MYO1F MYOM3 MYOZ2 MYOZ3 MYZAP MZB1 NAALAD2 NAALADL2 NAB2 NALCN NAMPT NATD1 NBEAL2 NCALD NCAM1 NCAM2 NCF1 NCF2 NCF4 NCS1 NDNF NDP NDRG4 NDUFA10 NDUFA12 NDUFA9 NDUFAF1 NDUFB10 NDUFB4 NDUFB5 NDUFB6 NDUFB8 NDUFC2 NDUFS1 NDUFS2 NDUFS6 NDUFS7 NDUFV1 NEFL NELL2 NEO1 NFAM1 NFIL3 NFKBIE NFKBIZ NHERF2 NHS NIBAN2 NIM1K NINJ2 NIPSNAP2 NKAIN3 NLGN4X NLRC5 NMNAT2 NNT NOD1 NOL4 NOTCH1 NPM3 NPNT NPTX2 NPY NR0B1 NR4A3 NR5A2 NRARP NRCAM NRG3 NRIP2 NRTN NRXN1 NSUN7 NT5DC1 NT5M NTN4 NTRK3 NUAK2 NUDT5 NUDT6 NUF2 NUMB NWD1 NWD2 OAZ2 OCLN ODC1 OGDHL OGFOD3 OSBPL10 OSGIN1 OTC OTOR OTUD1 OVCH2 OXTR P2RY1 P2RY11 P4HA3 PADI2 PAH PALD1 PAMR1 PANK1 PAPLN PAPPA PARP16 PASD1 PASK PAX3 PBK PCBP3 PCBP4 PCDH1 PCDH15 PCDH18 PCDH19 PCDH9 PCNX4 PCOLCE2 PCP4 PCSK2 PCSK6 PCYT1A PDCD1 PDCD1LG2 PDE1A PDE4B PDGFB PDGFC PDGFD PDGFRA PDGFRB PDHA1 PDHX PDK4 PDLIM1 PDP1 PDRG1 PDXK PDZD9 PECR PERP PFKL PGK1 PGPEP1 PHACTR4 PHEX PHF19 PHF24 PHKB PHKG1 PHLDA2 PHTF2 PHYH PI15 PI16 PID1 PIGA PIK3R1 PIK3R3 PIK3R5 PITX2 PJVK PKD1 PKD2 PKIB PKM PKN3 PKP1 PKP2 PLA2G10 PLA2G4B PLAC8 PLAC9 PLAG1 PLAU PLCB2 PLCH2 PLD4 PLEK PLEKHA7 PLEKHG5 PLEKHH2 PLEKHO1 PLIN1 PLK1 PLK2 PLK3 PLP1 PLPP4 PLVAP PLXDC2 PLXNA2 PLXNC1 PLXND1 PML PMP22 PNPLA2 PODXL POLE POLI POLL POLN POLQ POSTN POU2AF3 POU3F1 PPARG PPARGC1A PPEF1 PPIF PPIL6 PPL PPM1E PPM1H PPM1K PPM1L PPP1R14C PPP1R17 PPP1R1C PPP1R36 PPP2R3B PPP4R4 PRCP PRDM4 PRDM5 PRIM2 PRLH PROKR2 PROSER2 PRR16 PRSS23 PSAT1 PSCA PSD2 PSD3 PTER PTGDR PTGES2 PTGFR PTGR3 PTPN12 PTPN13 PTPN22 PTPN3 PTPN6 PTPRB PTPRK PTPRO PTPRQ PTPRS PUDP PXDN QRFPR RAB11FIP3 RAB11FIP4 RAB23 RAB32 RAB39A RAB7B RACGAP1 RANBP3L RAP1GAP2 RAPGEF3 RASGEF1B RASGRP3 RASL11A RASSF6 RASSF9 RBFOX1 RBFOX2 RBM11 RBM47 RBP7 RBPJ RBPJL RDH10 RELN REM1 RFESD RFFL RFLNB RFTN1 RFX2 RFX5 RGS17 RGS9 RHBDL3 RHOG RHPN1 RIMKLB RIOX2 RIPK2 RIPK4 RIPOR1 RMDN1 RNF19B RNF207 RNF212 RNF222 RNF224 RNF25 ROBO1 ROBO2 ROBO3 ROBO4 ROR2 RPH3AL RPL3 RPL3L RPS29 RPUSD1 RRAD RSPO3 RUNX1 RUNX2 RXFP3 RYR2 S100A11 S100A16 S1PR1 S1PR3 S1PR4 SAA2 SACK1B SACK1H SALL1 SALL4 SAMD8 SASH3 SBK2 SBK3 SCARA5 SCARB1 SCARF1 SCD SCD5 SCG5 SCIN SCN3B SCRG1 SCRN1 SCUBE2 SDC1 SDC3 SDC4 SDHA SDHB SDR39U1 SDR42E2 SEMA3C SEMA3D SEMA3E SERINC2 SERPINE2 SERPINF1 SERPINF2 SESN1 SEZ6L SF3B6 SFMBT1 SFN SFRP1 SFRP5 SFTPD SFXN1 SGPL1 SH2D3C SH2D5 SH3BP1 SH3PXD2B SH3TC2 SHANK3 SHCBP1 SHISA6 SHLD2 SLC12A3 SLC13A1 SLC13A3 SLC15A2 SLC16A1 SLC16A3 SLC1A1 SLC1A2 SLC1A7 SLC20A1 SLC22A13 SLC22A16 SLC22A3 SLC24A2 SLC25A12 SLC25A15 SLC25A21 SLC25A25 SLC25A29 SLC25A33 SLC25A4 SLC25A43 SLC26A9 SLC27A6 SLC28A1 SLC29A4 SLC2A3 SLC2A5 SLC2A9 SLC35A3 SLC35F1 SLC41A3 SLC43A3 SLC45A3 SLC4A10 SLC4A11 SLC4A3 SLC6A14 SLC6A17 SLC6A6 SLC7A2 SLC7A5 SLC9A2 SLC9D1 SLCO2A1 SLIT2 SMAD9 SMC2 SMCO3 SMG6 SMOC2 SNAI1 SNAP25 SNAP47 SNAP91 SNCA SNCAIP SNX22 SOAT1 SOCS3 SORCS1 SORCS2 SORCS3 SOX10 SOX11 SOX4 SOX7 SOX9 SP4 SPAG17 SPAG5 SPAG6 SPATA22 SPATA7 SPDEF SPHKAP SPIDR SPNS3 SPOCK1 SPON1 SPON2 SPP1 SPRY3 SPRY4 SPSB1 SPTBN5 SQLE SRGAP3 SRPX SRR SRRM3 SRRM4 SSTR4 SSUH2 ST14 ST3GAL2 ST6GALNAC1 ST6GALNAC4 ST7 ST8SIA2 ST8SIA5 STAB2 STAT5B STBD1 STC2 STEAP2 STING1 STK17B STMN4 STMND1 STOM STYK1 SUCLA2 SUCLG1 SULF1 SUSD4 SVEP1 SYBU SYN2 SYNC SYNGR3 SYNJ2 SYNPO SYT1 SYT6 SYTL4 SYTL5 TACR1 TAF1D TAFA3 TAFA5 TAGAP TAGLN3 TAL1 TAP1 TAPBPL TAT TBC1D16 TBC1D2 TBXA2R TC2N TCF7 TEK TEKT3 TENM1 TENM4 TENT5B TENT5C TERF1 TERT TES TEX30 TF TFCP2L1 TFEC TGFBI TGFBR3 TGIF1 THBS1 THBS2 THBS3 THBS4 THY1 TICAM2 TICRR TIE1 TIGAR TIGD5 TIPARP TIPE3 TLCD3A TLCD4 TLR2 TLR3 TLR4 TLX1 TM4SF18 TMC3 TMEFF1 TMEFF2 TMEM100 TMEM116 TMEM150C TMEM156 TMEM169 TMEM177 TMEM200C TMEM204 TMEM205 TMEM208 TMEM247 TMEM37 TMEM45B TMEM62 TMOD1 TNC TNFAIP6 TNFRSF10B TNFRSF13B TNFRSF21 TNFRSF6B TNFSF13B TNMD TNNC1 TNXB TOP2A TOX3 TP53I11 TPBG TPM4 TPST1 TRAF1 TRAK1 TRAPPC5 TREM2 TRIB1 TRIM24 TRIM29 TRIM65 TRIM71 TRPC4 TRPC6 TRPM8 TRPV4 TSEN54 TSHR TSKU TSNAXIP1 TSPAN4 TSPAN6 TSTD3P TTC19 TTK TTLL6 TTPA TUBB1 TUBB6 UBA52 UBASH3B UBB UBXN11 UGP2 UGT8 ULK2 UNC13C UNC13D UNC5B USP35 USP45 UST UXS1 VAT1L VCAM1 VCAN VDAC2 VDR VEGFA VILL VIT VOPP1 VTN VWA3A VWC2L VWDE WDFY4 WDR88 WFDC1 WIF1 WNT10A WNT11 WNT6 WSCD1 WWC1 WWP1 XKR9 XRCC6 ZBTB16 ZBTB38 ZFAND2A ZFPM1 ZNF217 ZNF366 ZNF395 ZNF536 ZNF628 ZNRF1 ZSWIM7

Column: 12864_2020_6482_MOESM5_ESM.xlsx-gene_list_in_each_profile-profile3
Caption: patterns and a total of 10 significant profiles were obtained (Fig. 4b, Additional file **5**)  Additional file 5. List of Genes in significant profiles and KEGG pathway enrichment analysis for each profile
Genes (66): ALS2CL ANKRD6 APBB2 APOLD1 ARHGEF9 C2CD2 CARD10 CCDC85A CHST11 CLDN5 CMTM7 CYSLTR2 DLL4 DNAI4 DNASE1L3 EGFL7 ELK3 ENKD1 FAT4 FGD6 FLI1 GGT5 GJC1 GJC2 HHEX HMGB3 HPSE HSPB2 IL21R JCAD KIFC3 LLGL2 MEX3B MRPL33 NAALAD2 NIBAN2 NOTCH1 NRIP2 PALD1 PCDH1 PCDH19 PFKL PIK3R5 PLCB2 PLEKHO1 PLK2 PLXND1 PRCP PRLH RFTN1 S1PR1 S1PR4 SH3TC2 SLC4A11 SNCAIP SOX7 SYTL4 TAL1 TES TIE1 TMC3 TRIM65 TTC19 UNC13D UNC5B ZFPM1

Column: 12864_2020_6482_MOESM5_ESM.xlsx-gene_list_in_each_profile-profile19
Genes (142): ABCD2 ACE ACOT11 ACSL6 ACVRL1 ADAMTS9 ADGRF5 ADGRG3 ADGRL4 ADIPOQ ADRA1D AHCYL2 ANGPT1 ANHX ANPEP AQP3 ARAP3 ARHGEF26 ATP5PF ATP8A1 B2M BAIAP2 BSG BTLA CAMK1G CAV2 CD34 CD36 CDC20 CDH5 CKMT2 CNPPD1 COLEC10 CPNE8 CPTP CRAT CTNND1 CYCS CYYR1 DACH2 DNAJC6 DRC11 DUSP10 DUSP22 DUSP6 EFNB1 EHD4 ENG ENTREP1 EOGT EPAS1 EPHA5 EPHX2 EXOC3L1 FADS6 FAR2 FEV FGD5 FLT1 GARRE1 GATA3 GPAM HCK HOMER2 HRH2 HS3ST2 HSPB3 HYAL1 IFIH1 IGFN1 IP6K3 ITGA1 ITM2C JAM2 KCNQ1 KITLG KMT5A KRT23 KYAT1 LDB2 LGALS2 LHFPL3 LHX6 LIMS2 LRP3 LRRC8C LRRK1 LSM10 MB METTL21C MMRN2 MTO1 MYZAP NBEAL2 NHERF2 NNT NT5M OSGIN1 PHACTR4 PHKG1 PODXL POLI PPIL6 PPP4R4 PROSER2 PTPN12 PTPN22 PTPRB PUDP RAB7B RAPGEF3 RASSF9 RFX5 RIPOR1 ROBO3 SFRP1 SH2D3C SLC16A1 SLC16A3 SLC25A15 SLC25A4 SLC43A3 SPHKAP SPRY4 SRR SSTR4 SUSD4 TACR1 TAP1 TEK TEX30 TLCD3A TMEM204 TMEM205 TMEM247 TMEM62 TNNC1 TP53I11 TRAK1 TRPV4 VOPP1 WFDC1

Column: 12864_2020_6482_MOESM5_ESM.xlsx-gene_list_in_each_profile-profile22
Genes (191): ACAT2 ACTC1 ACVR1C ADAM22 ADAMTS20 ADARB2 ADGRB3 ADGRD1 ADGRV1 ANGPTL5 ANKFN1 ANKLE1 ARAP2 ART4 BGLAP BICC1 BMP5 BMP7 BRINP3 BTRC C1QTNF1 C7 C8G CACHD1 CACNA2D4 CADM2 CALCR CAPN7 CBX7 CDHR1 CFAP47 CHGB CHRD CHRDL1 CLSTN2 COMP CRACR2B CRB1 CRTAC1 CSMD2 DOCK3 DPYD ENO2 EPB41L4B ERICH3 EVA1A F13A1 F5 FAM151B FANCL FAT2 FBN1 FGF2 FGL1 FMN2 FSTL3 FUT9 GALNT12 GALNT14 GALNT15 GAS2 GDPD4 GINM1 GLDC GPT2 GREM2 GRID2IP GRIP1 GSN HACD4 IGDCC3 IGDCC4 IGF2BP3 IGSF11 IL7R IQSEC3 IRF4 ISM1 ITGB6 JCHAIN JMJD7 KAZALD1 KBTBD11 KCNA4 KCNG2 KCNJ10 KCNK5 KIF26B LPAR1 LRATD1 LRRC49 LTBP1 LTBP2 LUZP2 LZTFL1 MAP2 MARVELD1 MATCAP1 MEGF10 METRNL MFAP5 MGAT5B MGP MIPOL1 MMP27 MTURN MYBPC1 MYF5 MYL10 NDRG4 NELL2 NMNAT2 NUDT5 NUDT6 OSBPL10 OTOR PAH PAMR1 PAPLN PARP16 PAX3 PCBP3 PCBP4 PCDH9 PCOLCE2 PCSK2 PCSK6 PDGFRA PERP PI16 PID1 PIGA PITX2 PKD2 PLA2G10 PLA2G4B PLXDC2 PPL PPM1L PRDM5 PRSS23 PTPRS QRFPR RAB39A RELN RHPN1 RIMKLB RPS29 RSPO3 RYR2 SCARA5 SEMA3D SEMA3E SERINC2 SERPINE2 SERPINF1 SERPINF2 SEZ6L SFXN1 SLC27A6 SLC35A3 SLC35F1 SMCO3 SMOC2 SNAP25 SORCS3 SOX10 SP4 SPAG17 SPTBN5 ST8SIA5 STEAP2 STMN4 STOM STYK1 TAF1D TAFA5 TAGLN3 TERT TICRR TMEFF1 TNXB TPBG TPST1 TRIM24 UST VWC2L VWDE WWC1 XRCC6 ZNF395

Column: 12864_2020_6482_MOESM5_ESM.xlsx-gene_list_in_each_profile-profile26
Genes (71): AASS ABCG8 ADAMTS15 ADD3 AGTR1 ASPM ATRNL1 BCKDHB BMPR1B C1QTNF7 CEP57L1 CLEC19A CMKLR2 CPA6 CPE DLG2 DPP6 DSCAM DTWD2 ELMOD1 EPHA3 EPHA6 EYA1 FAM180B FLVCR1 FOXP2 GALNTL6 GFPT2 GLUD1 GRIK1 GRIN3A GTF2IRD1 HCN1 IGF1 IL12B KCNJ6 KCNMA1 KCNT2 LHCGR LHFPL5 LPIN1 LRP1B LRRC38 LVRN MCF2 ME3 NAALADL2 NALCN NINJ2 NKAIN3 NRCAM NRXN1 PHTF2 PMP22 PPM1K RASSF6 RBFOX1 RNF212 SLC15A2 SLC22A16 SLC25A33 SLC29A4 SPON2 SYT1 TMEFF2 TMEM208 TMEM45B TMOD1 TRIM71 TRPC4 WIF1

Column: 12864_2020_6482_MOESM5_ESM.xlsx-gene_list_in_each_profile-profile36
Genes (83): ADAMTS5 ADCYAP1R1 ADGRG2 ARHGAP10 ATXN3 BEGAIN BRSK2 C1QTNF4 CADM3 CAPN2 CD9 CHST8 CLDN1 CLDN19 CLIC6 CLIP2 CLMN CNTN2 COL20A1 COL4A5 COL4A6 CSRP3 DCX DENND2D DEPDC7 DGKI DNAI1 ETV1 FRAS1 GRM7 IGF2BP2 KCNB2 KCNH6 KIF17 KIF1A KLHDC8A KLHL29 LIN7A LMOD2 LRP8 MAGI3 MAPK8IP2 MOS NCALD NDNF NEO1 NRG3 OGDHL OXTR PDE1A PDGFD PJVK PLAG1 PLAU PLCH2 PLXNA2 PPP1R1C PSCA PSD3 RAB11FIP4 RAP1GAP2 RFX2 ROBO1 RPL3 RUNX2 SACK1B SCRG1 SCUBE2 SDR42E2 SLC1A2 SMG6 SNCA SRGAP3 TENM1 THBS4 TLX1 TNFRSF13B TOX3 TRAF1 TSHR TSKU UBXN11 UGT8

Column: 12864_2020_6482_MOESM5_ESM.xlsx-gene_list_in_each_profile-profile38
Genes (104): ADAM23 AMIGO2 ANKRD34B ANO6 ARSJ ARVCF ATP2A2 AXDND1 BCAS1 BCHE BMAL2 BNC2 CCDC134 CCDC148 CDH12 CHRM2 CNMD COL11A1 CTDSPL CTNNAL1 CTNND2 DCN DHRS3 DHRS7 DIO3 DLGAP2 DPP7 DRP2 ELFN1 FA2H FAM184B FBLN5 FBXO30 FGF18 FKBP5 FMOD FOXO3 GABARAPL1 GABRR1 GATM GFRA1 GLDN GPR157 GPR37L1 GRB10 GXYLT2 HLF HPGD HRH3 KIAA1958 KREMEN1 LARGE1 LEPR LMTK1 MANBA MAT1A MATN4 MBP METTL4 MOXD1 MUSK MYOZ2 NFIL3 NLGN4X NTN4 NTRK3 NUMB OGFOD3 PAPPA PBK PCNX4 PDXK PHF19 PLEKHA7 PLP1 RASGEF1B RBFOX2 RGS17 RXFP3 SAMD8 SEMA3C SESN1 SH2D5 SHISA6 SLC22A3 SLC25A29 SLC2A9 SLC41A3 SLIT2 SMAD9 SORCS1 SPIDR SPSB1 STC2 SULF1 TGFBR3 TNMD TRPM8 TSNAXIP1 TSPAN4 UBB ULK2 UXS1 VIT

Column: 12864_2020_6482_MOESM5_ESM.xlsx-gene_list_in_each_profile-profile15
Genes (88): ABHD6 AGMAT ARHGAP27 ARHGAP8 BICD1 CABLES2 CACNA1H CCND3 CD274 CDH10 CDK5RAP1 CLDN10 CMTM8 CNTNAP2 COXFA4L2 CTNNBIP1 CTSH DAPP1 DNAJC28 EEPD1 EMCN ERG ESAM ETS1 FAM174B FSCN1 GDPD1 GPI GRIK2 HIC1 HOXB8 ITGA2B IVD KCNJ15 KDR KIF26A KIT KLF10 KLHL33 LAP3 LRRC75A LURAP1L LYN MARCKSL1 MECR MEGF6 MIEF2 MISP MMEL1 MRPL53 MYLK4 MYOZ3 MZB1 NAMPT NATD1 NDUFC2 NR0B1 NRARP NWD2 PDGFB PGK1 PKN3 PLEKHG5 PTER PTGR3 RAB11FIP3 RFLNB RIOX2 ROBO4 S100A16 SBK2 SDC1 SLC4A10 SNX22 SOX4 ST3GAL2 SYNPO TAGAP TBC1D16 TBC1D2 TIGD5 TMEM116 TSPAN6 UGP2 VEGFA WSCD1 ZNRF1 ZSWIM7

Column: 12864_2020_6482_MOESM5_ESM.xlsx-gene_list_in_each_profile-profile20
Genes (280): AADAC ABTB2 ACOD1 ADAMTS10 ADCY7 AHSG ALDH18A1 ALDH1A3 ALOX5 AMER3 AMPD3 ANLN ANXA1 ANXA2 APBB1IP APC2 ARC AREG ARFGEF3 ARHGAP19 ARHGAP20 ARHGAP44 ARHGAP45 ARL4C ASPNAT ASS1 BARX2 BCR BEND6 C1QTNF12 C3 CAMK4 CAPG CARD11 CARD9 CASR CCN4 CD109 CD2 CD44 CD83 CDC45 CDCA3 CDCA7 CDCA8 CDCP1 CDK1 CDK2AP1 CDKL5 CEBPA CELSR1 CIT CLMP COCH COL19A1 COL1A2 COL3A1 COL5A1 COL6A1 COL6A2 COL6A3 COL8A1 CREG2 CSF1 CSF1R CTSK CTSS CXCL14 CYTH4 DCLK3 DCTD DDAH1 DDB2 DEPDC1B DNAH1 DOC2B DOCK10 DUSP1 DUSP5 DYNAP EFHC1 EFR3B EMP2 ENTPD1 EPB41L3 EPPK1 ESPL1 FABP7 FAM13A FAM180A FANCD2 FBLN2 FBN2 FBN3 FGA FKBP10 FMNL1 FN1 FOS FSTL1 GALNT10 GALNT17 GALR1 GAN GASK1A GBGT1 GCM1 GDNF GFI1 GLI1 GLIS3 GOLT1A GRIN2A GRM4 GSDMA GUCY2F GZMM HECW1 HGF HHIPL1 HMOX1 HPCAL4 HS3ST4 HSPA2 HSPH1 HTRA3 HVCN1 IGF2BP1 IGSF9B IL1RAP IL2RG IL4I1 INF2 INHBA IQGAP3 IRF5 ITGA9 ITGB2 ITGB4 ITIH4 ITPKA KCNE4 KHDRBS3 KIF15 KIF20A KIF21B KIF23 KIF4A KNL1 LCAT LIPG LOX LRATD2 LRP1 LRRC56 MCM10 MCM3 MCM5 MCUB MDK MEGF11 MELK METTL24 MFAP3L MFNG MKX MOB3A MPEG1 MREG MSX2 MTCL3 MYC MYO1F MYOM3 NAB2 NCAM1 NCF1 NCF4 NCS1 NDP NEFL NFAM1 NFKBIZ NOD1 NPM3 NPNT NUF2 ODC1 P2RY11 P4HA3 PADI2 PASK PGPEP1 PKD1 PKIB PKP1 PKP2 PLD4 PLVAP PLXNC1 POLE POLN POLQ PPM1E PPM1H PRIM2 PTGDR PTGFR PTPN13 PTPN6 PTPRQ RAB23 RAB32 RACGAP1 RASL11A RBM47 RBPJ RBPJL RFFL RGS9 RNF19B RNF224 RUNX1 S100A11 SAA2 SACK1H SASH3 SCD SCG5 SCIN SFMBT1 SFN SGPL1 SH3BP1 SLC12A3 SLC13A3 SLC26A9 SLC6A17 SLC7A5 SLCO2A1 SOCS3 SOX11 SPAG5 SPNS3 SPP1 SQLE SRRM4 SSUH2 ST8SIA2 SVEP1 SYNGR3 SYNJ2 SYT6 SYTL5 TAFA3 TAT TERF1 TFCP2L1 TGIF1 THBS3 THY1 TIPE3 TLR2 TMEM200C TMEM37 TNFAIP6 TNFSF13B TOP2A TRIM29 TTK TTLL6 TUBB6 UBASH3B VAT1L VDR VILL WDFY4 WNT10A WNT6 ZFAND2A

Column: 12864_2020_6482_MOESM5_ESM.xlsx-gene_list_in_each_profile-profile21
Genes (117): ABHD10 ACADL ACADM ACOX2 ACSBG2 ACSL1 ACTA1 ACTR3B ADI1 AGL AK3 ALDOC AOX1 APELA AQP4 ARHGAP29 ARMC2 ASB15 ASPH ATP5F1A ATP5F1C ATP5MC1 ATP5MC3 ATP5PB ATP5PD BLVRA BPGM CACNG1 CAMK2G CCDC88C CCNG1 CMYA5 COQ3 CPT1B CS DLD EML6 ETFDH FBP2 FDPS FH GABRG2 GADL1 GLO1 GNPAT GOT1 GOT2 GPLD1 HADHB HINT1 HINT3 KBTBD13 KY LRRC55 MAK MDH1 MDH2 MGARP MGLL MKNK1 MOCOS MPC2 MPP7 MRAP NDUFA10 NDUFA12 NDUFA9 NDUFAF1 NDUFB10 NDUFB4 NDUFB5 NDUFB6 NDUFB8 NDUFS1 NDUFS2 NDUFS6 NDUFS7 NDUFV1 NIM1K NIPSNAP2 NT5DC1 OAZ2 OVCH2 P2RY1 PCYT1A PDHA1 PDHX PDP1 PECR PHKB PHYH PKM PPIF PRDM4 PTGES2 RASGRP3 RBM11 RFESD RMDN1 SDHA SDHB SDR39U1 SLC25A12 SLC25A43 ST6GALNAC4 ST7 STAT5B STBD1 SUCLA2 SUCLG1 TBXA2R TIGAR TSTD3P USP45 VDAC2 WWP1 ZNF628

Column: 12864_2020_6482_MOESM5_ESM.xlsx-gene_list_in_each_profile-profile23
Genes (77): ADAMTS2 ADAMTS8 AMBP B3GNT2 BAG3 BCAT1 BCL2 BDNF BMP3 C1QTNF3 C1R C1S CIP2A CKAP2 CLVS2 CRABP1 DNAJA4 EFCAB5 EGR1 EGR3 EMP1 ENAH ERCC6L ERICH6 ETV4 EXO1 EZR FGB FNDC1 FOSL2 FST GDA GPR20 GPR65 GRAMD1B HMGA2 HOMER1 HSPB7 IL13RA1 IL17RD IMPG2 IRS2 ITGBL1 KCNQ2 KIAA0408 KLHL40 LGALS1 MAD2L1 MBOAT2 MEI1 MUSTN1 MXRA5 PLAC8 PLEKHH2 PLK1 PPP1R36 PRR16 RDH10 RRAD SDC4 SH3PXD2B SHCBP1 SLC22A13 SLC28A1 SLC2A3 SLC6A6 SMC2 SOAT1 SYBU TGFBI THBS1 TMEM156 TNC TNFRSF6B VCAN VTN ZNF217

Column: 12864_2020_6482_MOESM9_ESM.xlsx-primers-Gene_name
Caption: II and 7.6 μl PCR-grade water. The real-time PCR program started with denaturing at **9**  Additional file 9. The specific primers for Q-PCR in this study
Genes (6): ACADL ACSBG2 FABP3 FASN LPL SCD
